Paper: PMC9492688
Gene lists read by software from the paper's tables and supplementary files (Rummagene). Names were converted to human gene symbols, whatever the organism studied; row order is not kept.

Column: 41467_2022_33194_MOESM8_ESM.xlsx-Suppl_Dataset_4-Mouse_embryonic_brain; 41467_2022_33194_MOESM8_ESM.xlsx-Suppl_Dataset_4-Human_lymph_node
Caption: different across cell cluster patterns, batches, and annotated cell types (Fig. 5a–i, Supplementary Dataset **4**)  Supplementary Dataset 4
Genes (6): C4A C7 C3 C5 C2 C6

Column: 41467_2022_33194_MOESM8_ESM.xlsx-Suppl_Dataset_4-Human_PBMC
Caption: different across cell cluster patterns, batches, and annotated cell types (Fig. 5a–i, Supplementary Dataset **4**)  Supplementary Dataset 4
Genes (8): C4A C2 C12orf57 C9 C5 C6 C7 C3
